Paper: PMC3418454
Gene lists read by software from the paper's tables and supplementary files (Rummagene). Names were converted to human gene symbols, whatever the organism studied; row order is not kept.

Column: v1.xml-Table_1-DOWNREGULATED_POST-OP
Genes (28): ADCY5 ALOX5 AOPEP ASAH1 ATRNL1 C1R C3 CD34 CDNF EMCN FBLN1 FCER1A HOMER2 KCNE1 KHDRBS3 MYLIP NPPB NPR3 PDGFRL PDPN PIGP PIK3CG PTX3 SH3BGRL TBC1D5 TENM2 TNNI1 VSIG4
